Source: Rummagene, which extracts columns of genes from supplementary tables. Genes are given as human symbols even where the study used another organism, and not in the table's order.

Genes (87): ALK, ARAF, ATR, BLK, BRAF, BTK, CDK10, CDK15, CDK17, CDK2, CDK3, CDK4, CDK5, CDK6, CDK7, CDK9, CDKL1, CDKL2, CDKL5, CHEK1, CHEK2, CILK1, COQ8A, CSK, DAPK2, DAPK3, DCLK1, DDR1, EGFR, ERBB2, ERBB3, ERBB4, FGFR1, FGFR2, FGFR3, FGFR4, FLT1, FLT3, FLT4, FRK, HCK, IGF1R, INSRR, ITK, JAK2, JAK3, KDR, LTK, MAPK1, MAPK10, MAPK14, MAPK15, MAPK3, MAPK7, MAPK8, MAPK9, MAPKAPK2, MAPKAPK3, MATK, NTRK1, NTRK2, NTRK3, PAK1, PKD1, PRKG1, PRKG2, PRKX, PTK2, PTK2B, RAF1, ROCK1, ROCK2, RPS6KA2, RPS6KA3, RPS6KA4, RPS6KA5, RPS6KC1, RPS6KL1, RYK, SGK1, SGK2, TBK1, TEC, TEX14, TXK, YES1, ZAP70
Column: DataSheet_1.xlsx-Figure_1-Unnamed_10; DataSheet_1.xlsx-Figure_3-Unnamed_14
Caption: COL7-specific and total IgG were noted in all treatment groups ( Figure 3 , **Supplement Figure 1**)  Click here for additional data file

Genes (93): ALK, ATM, ATR, BLK, BRAF, BTK, CDK10, CDK14, CDK15, CDK17, CDK2, CDK3, CDK4, CDK5, CDK6, CDK7, CDK9, CDKL1, CDKL2, CDKL3, CDKL5, CHEK1, CHEK2, CILK1, COQ8A, CSK, DAPK1, DAPK2, DAPK3, DCLK1, DDR1, DYRK1A, EGFR, ERBB2, ERBB3, ERBB4, FGFR1, FGFR2, FGFR3, FGFR4, FLT1, FLT3, FLT4, FRK, HCK, IGF1R, INSRR, ITK, JAK2, KDR, LTK, MAPK1, MAPK10, MAPK14, MAPK15, MAPK3, MAPK7, MAPK8, MAPK9, MAPKAPK2, MAPKAPK3, MATK, MKNK2, NTRK1, NTRK2, NTRK3, PAK1, PDK1, PKD1, PLK3, PRKG1, PRKG2, PRKX, PTK2, PTK2B, RAF1, ROCK1, ROCK2, RPS6KA2, RPS6KA3, RPS6KA5, RPS6KC1, RPS6KL1, RYK, SGK1, SGK2, TBK1, TEC, TEX14, TXK, VRK1, YES1, ZAP70
Column: DataSheet_1.xlsx-Figure_1-Unnamed_21; DataSheet_1.xlsx-Figure_1-Unnamed_43
Caption: COL7-specific and total IgG were noted in all treatment groups ( Figure 3 , **Supplement Figure 1**)  Click here for additional data file

Genes (85): ALK, ARAF, ATR, BLK, BRAF, BTK, CDK10, CDK14, CDK15, CDK17, CDK2, CDK3, CDK4, CDK5, CDK6, CDK7, CDK9, CDKL1, CDKL2, CDKL5, CHEK1, CHEK2, COQ8A, CSK, DAPK2, DAPK3, DCLK1, DDR1, EGFR, ERBB2, ERBB3, ERBB4, FGFR1, FGFR2, FGFR3, FGFR4, FLT1, FLT3, FLT4, FRK, HCK, IGF1R, INSRR, ITK, JAK2, KDR, LTK, MAPK1, MAPK10, MAPK14, MAPK15, MAPK3, MAPK7, MAPK8, MAPK9, MAPKAPK2, MAPKAPK3, MATK, NTRK1, NTRK2, NTRK3, PAK1, PKD1, PRKG1, PRKG2, PRKX, PTK2, PTK2B, RAF1, ROCK1, ROCK2, RPS6KA2, RPS6KA3, RPS6KA4, RPS6KA5, RPS6KL1, RYK, SGK1, SGK2, TBK1, TEC, TEX14, TXK, YES1, ZAP70
Column: DataSheet_1.xlsx-Figure_1-Unnamed_32; DataSheet_1.xlsx-Figure_4-Unnamed_26
Caption: COL7-specific and total IgG were noted in all treatment groups ( Figure 3 , **Supplement Figure 1**)  Click here for additional data file

Genes (86): ALK, ARAF, ATR, BLK, BRAF, BTK, CDK10, CDK15, CDK17, CDK2, CDK3, CDK4, CDK5, CDK6, CDK7, CDK9, CDKL1, CDKL2, CDKL5, CHEK1, CHEK2, CILK1, COQ8A, CSK, DAPK2, DAPK3, DCLK1, DDR1, EGFR, ERBB2, ERBB3, ERBB4, FGFR1, FGFR2, FGFR3, FGFR4, FLT1, FLT3, FLT4, FRK, HCK, IGF1R, INSRR, ITK, JAK2, KDR, LTK, MAPK1, MAPK10, MAPK14, MAPK15, MAPK3, MAPK7, MAPK8, MAPK9, MAPKAPK2, MAPKAPK3, MATK, NTRK1, NTRK2, NTRK3, PAK1, PKD1, PRKG1, PRKG2, PRKX, PTK2, PTK2B, RAF1, ROCK1, ROCK2, RPS6KA2, RPS6KA3, RPS6KA4, RPS6KA5, RPS6KC1, RPS6KL1, RYK, SGK1, SGK2, TBK1, TEC, TEX14, TXK, YES1, ZAP70
Column: DataSheet_1.xlsx-Figure_4-Unnamed_15; DataSheet_1.xlsx-Figure_5-Unnamed_10
Caption: COL7-specific and total IgG were noted in all treatment groups ( Figure 3 , **Supplement Figure 1**)  Click here for additional data file

Paper: PMC9555174
